Paper: PMC3905658
Source: Rummagene, which extracts columns of genes from supplementary tables. Genes are given as human symbols even where the study used another organism, and not in the table's order.

Column: 2045-8118-11-1.nxml--MMP
Caption: tight junctions, and hemostatic factors likely involved in CM (see Figure 5 and Tables **4**)  Cerebral malaria (CM)-associated brain inter-endothelial junctions and cell-matrix adhesion molecules known/hypothesized to be matrix metalloproteinase (MMP) substratesMMP-1MMP-3MMP-8MMP-9MMP-12MMP-13MMP-14
Genes (6): MMP12, MMP8, MMP13, MMP9, MMP3, MMP14
